Paper: PMC12227528 (part 3 of 3)
Source: Rummagene, which extracts columns of genes from supplementary tables. Genes are given as human symbols even where the study used another organism, and not in the table's order.

Column: 41467_2025_61184_MOESM9_ESM.xlsx-Perm_early_RGC-primerid; 41467_2025_61184_MOESM9_ESM.xlsx-Perm_early_RGC-rownames_test_data
Genes (650): KANSL1, UCHL1, CCT2, PTPRZ1, ITM2B, GINS2, ADGRB3, GTF2H5, PNMA2, FAT4, PABPN1, SINHCAF, PLP1, PHLDA3, PRPF19, MXI1, CD81, RNPS1, TCIM, APP, CNTLN, CCN1, EIF3L, SOX9, FGFR3, ABCF2, PRKCZ, PGK1, DNAJC2, GPT2, HSPA1B, NTM, CCDC14, ECEL1, BNIP3, PMP22, CCND1, GAPDH, NDUFB5, CHPF, CCT3, FBXO32, DACH1, BCAN, JUN, SYAP1, RDH11, BRD7, FAM229B, SMIM30, STK17A, PON2, C18orf32, DDX39B, ZMYND8, CALR, CDKN1B, WSCD1, ING3, SLC39A6, COX17, SRM, SCARB2, FHL1, MDK, SSR3, EIF4EBP1, HMGA2, HOPX, FABP5, CARHSP1, CLU, FAM181B, ATF3, ATP6V1F, BUD23, LITAF, ODC1, NFE2L2, HNRNPR, LCOR, DYNLT3, BCL11A, MED13L, MTMR4, EWSR1, DHX9, CTNNB1, NICOL1, PHLDA1, CHCHD10, CDH4, MFAP2, APLP2, CALCOCO2, ATIC, METAP2, RCN1, SRRT, EPHA5, NEK6, TUBB2A, DAZAP1, ETFB, PDLIM3, BAZ1B, MT-ND4L, HSP90AA1, PLOD2, RPL28, BLVRB, SLC25A4, PTPRF, ZIC2, PFKP, PQBP1, DKK3, ZCCHC17, OTX1, EVA1C, ROBO1, IFI44L, ATP6AP2, TMEM35A, DMRT3, SLC6A9, PGLS, SOX5, SPRY2, PRPSAP1, RHOC, RIC3, PRCP, BICD1, TTYH3, CRELD2, NASP, MT-ND2, SMARCC1, POU3F2, FUT8, NDUFA8, AKAP8L, SH3BGRL3, AKAP12, TMEM134, ATP6V0B, TMEM108, GAS1, METRN, HES4, BRIX1, CLIC1, RRS1, PLCB1, ATP1A1, HERC2, MCRIP1, EFNB2, PGAM1, SDF2L1, LRRTM3, SRGAP3, MRC2, GCAT, ATP1B3, SLC16A3, G3BP1, TM2D1, VKORC1, MT-ND5, ARL3, TMEM158, RNASEH2C, SLCO5A1, CALM1, ENDOG, PDIA6, CTSC, ASPSCR1, APBA2, RBM23, SNRPD1, NARS1, LARS1, MGST3, SFRP2, C1orf21, NDUFA9, SHC3, SPIRE1, NOL11, SMS, MPC1, PTN, GDAP1, RUVBL1, STMN4, ABCD3, CALM3, DYNLRB1, SMARCA1, ZNF37A, DCX, HSPH1, ETV5, GET1, UBE2T, PPP1R15A, PMAIP1, LMO1, CTDSPL, UBC, LIMD2, SRSF2, ZFYVE19, SLC25A1, STMN2, ARHGAP21, COX7B, FKBP4, RAB3B, CEP70, MCM3, ILF2, USP1, JDP2, DKC1, DYNC1H1, PLTP, DLG1, ELAVL3, PKM, TDG, BEX3, CHAC1, MACROH2A2, DDIT3, EEPD1, EML1, TFRC, CCT6A, RPS10, RASGRP1, HSPB1, EPHB2, AMMECR1, RCOR2, MCM7, BRI3, GSN, SBF2, NFIA, SPECC1, CITED2, ENY2, SRI, TCEAL8, C1QL1, FEZ1, MIF, HECW1, CBX1, NOL7, IFT81, FABP7, ILF3, BEX1, SIPA1L1, CADPS, ADGRV1, HM13, PAXX, SEMA5A, NOC2L, FEZ2, SOX8, LEF1, CHD1, GMNN, SAXO6, DNAJC15, DDB2, PLXNB2, SRP19, SELENOW, NNAT, ZNF462, TRIB2, NKAIN3, LDHA, SNRPB, SOX3, APEX1, MSX1, SFRP1, AP1S1, ASPH, SPRY1, NEUROG2, HTRA1, PDPN, CEMIP2, TCF4, CLDND1, PEA15, GPM6B, PIDD1, APOO, CIAO2B, HLA-B, EIF4A1, MCM5, BZW2, ATF5, NDFIP1, LIFR, SRSF6, ENSA, IGF2BP1, CCT4, MVD, ARHGAP5, TMEM132B, GAS7, TUBB2B, ACTL6A, VEGFB, TPI1, LRP1, SRSF10, HNRNPAB, ATP5ME, HYOU1, DNMT1, ATP1B2, EFHD1, CD24, CHMP2A, PDAP1, CCNH, KIF1A, PGP, RBM3, RBM4, CPSF6, BCLAF1, OXA1L, POMP, ASNS, TRMT10C, GRIP2, GNG5, SREBF2, CACYBP, CYP51A1, TGS1, BEND5, OSGEP, ZFP36L1, HMGB3, GDI1, PHIP, CEBPB, SEMA5B, RDX, CNN3, GAP43, HS6ST2, CSRP2, INTS11, VIM, MAT2A, WSB1, HSPD1, PREX1, EIF2S2, EPS15, AMBN, ATF4, PHF14, CAMK2N1, CD9, SERPINH1, ITM2C, DNAJB2, ADSL, PTBP1, GPATCH4, TTC19, NDUFA11, RHOBTB3, H1-10, CIBAR1, NDUFB3, ID1, PIR, MRPL33, CYFIP1, BMP7, CHD9, PAFAH1B1, MSN, RBBP7, PPP2R1A, ATP1A2, DST, HAX1, RSBN1, HSPA5, EXOSC5, CDT1, NDRG4, TECR, WDR73, NCBP2AS2, EMX1, HLA-C, SARAF, STXBP6, FOS, CDK4, MINDY2, MANF, NOP58, ID2, CCT5, LIMCH1, KLHDC8A, SF1, PRDX4, H4C3, ATP5MK, NRG1, SRSF7, IGFBP5, CXCR4, PAM, ID4, SLC2A3, SRSF5, APC, CCDC91, SCRG1, SDCBP, ENO1, STAT3, ZYX, FEZF2, TJP1, LAMTOR1, SOX6, TLE4, HEY1, LSAMP, PSMB3, DBNL, PRPF40A, NONO, POLR2J3, IGFBP2, PHACTR1, CDKN1A, EEFSEC, RRP1, FOXP1, CHCHD2, INSIG2, RAB9A, BSCL2, YPEL3, CCDC71L, FGFBP3, EGLN3, MTF2, MRPL18, SMARCA4, LRRN1, BOP1, SDAD1, DHX36, DUSP1, HNRNPH1, MRPS26, PLGRKT, TRIM9, DUS1L, F3, PSAP, ERP29, MT3, TSC22D1, DBN1, RAP1B, NDUFC1, EIF5A, MED17, PHYHIPL, NHLRC3, BAX, COTL1, RTN3, GALT, ARPC5, FZD8, FGFR1, PYCR1, MT-ND3, TFAM, ZMAT3, SEPTIN11, BACH2, ARHGEF2, EPRS1, GAR1, PLPP3, BAMBI, NPAS3, MYCN, SLC16A1, NR2F1, SYT1, TXN, LHX2, NDUFA1, CLIC4, TNC, ATXN2L, PFKFB3, PRXL2A, GRID2, OBSL1, PCSK1N, TUBB, ENHO, EMX2, COX8A, RFC2, FUNDC1, EXOG, NKAIN4, HSP90AB1, ARPP19, SPCS2, GNG3, RAB11FIP2, MT-ND4, PIK3R1, FAM107A, FLNA, MRPL32, ERCC1, EXOSC1, SEC61G, WASF2, RBFA, TUBB4A, TMSB10, SYT11, GAS6, ARID5B, SFPQ, ARID1B, SCD, FOSB, AIP, ST3GAL1, CTCF, CCDC167, PSPC1, DOK5, IFRD1, ITGB1, PAX6, ANKRD11, RGS20, RAI14, ARLN, YTHDF2, CNOT2, BNIP3L, CTPS1, EIF3B, HSPA8, TLE1, CCDC107, MID1, QKI, WDR54, XRN2, ANKRD12, NDN, PHPT1, ENAH, CA12, HILPDA, EIF4E, AKAP9, LRATD2, SSRP1, FAM162A, PDP1, ZFP36L2, CFAP36, TMEM47, PALM, IFI27L2, NDUFB4, LIX1, ADPRS, TCEAL7, TUBB4B, B3GAT2, DMRTA2, CHST2, NOP56, RPS27L, DNAJB1, ANKS1B, NIP7, BTBD17, CALU, MRTO4, SENP6, KIF5C, PNN, MSH6, SLC7A5, PCM1, TET1, SLC3A2, HIP1, RHOB, SUZ12, HNRNPM, CHMP4B, PLAT, BAZ1A, KIF21A, LRRC3B, PBX1, MDFI, CD99, DHRS3, SAT1, FUS, FOXP2, STC2, TKT, CADM4

Column: 41467_2025_61184_MOESM9_ESM.xlsx-Perm_L5_6-primerid; 41467_2025_61184_MOESM9_ESM.xlsx-Perm_L5_6-rownames_test_data
Genes (154): TMSB15A, NARS1, LMO3, NR2F1, ROCK2, PPP1R1A, FEZF2, MT-ND4L, POU3F1, HMGCR, PGK1, MTHFD2, SYNE2, PFN1, CDH13, JUND, STT3B, HPCA, SLA, LARS1, FRMD4B, CRIP2, PRDM8, EPRS1, IGSF21, ANP32B, CLIC1, BHLHE22, RPS29, GRM3, GABRB3, ALDOC, EMX1, ARC, HNRNPM, COTL1, CALB2, PSAT1, PTN, RUNX1T1, PTP4A2, TLE1, COMMD2, PSPH, PLCG2, FOS, GNG2, DPP6, ODC1, ARMH4, GAP43, CEBPG, SEC61G, SSTR2, LHX2, SNCB, SLC7A5, PSD3, TCF4, MAP1A, LMO4, ENO1, RPL27A, EIF4EBP1, CNTNAP2, LMO7, EMC10, NKAIN3, ETFB, TPI1, RNMT, MYO6, FXYD7, HMGN3, HMGCS1, ATP1B1, H4C3, SPOCK1, MSMO1, CRMP1, RAB26, GPI, IGFBP2, AP1S2, MRPL21, EFNB2, CADM2, RBFOX3, IARS1, BNIP3, CALY, CRABP1, WNT7B, APLP1, PGAM1, NR4A2, TMEM108, ZFPM2, SRI, MIF, HSPA1A, ALDH2, PTPRD, INSM1, RGS16, RBM3, FAM162A, NXPH4, CLTC, SNX7, PYCR1, SRSF3, ANKRD11, FABP7, HSPA5, GNG5, SHMT2, NTRK3, PAK5, KCNK12, NEUROD2, CXXC5, MT-ND5, YARS1, SRSF2, HEY1, PHPT1, ELMOD1, FBXW7, HSPB1, DOCK9, SFPQ, HERPUD1, VCAN, IGSF3, ZEB2, SCG5, GPM6B, DOK6, LDHA, GPR22, NDUFA7, MN1, TARS1, GRK3, ST3GAL1, EPB41L3, NEUROD6, CARS1, TMSB4X, PHGDH, C11orf96, COX17, SORCS1

Column: 41467_2025_61184_MOESM10_ESM.xlsx-Sheet2-gene
Genes (923): RGS20, PCSK5, DPYSL3, VRK1, DLX2, CCN1, HSPA1B, AKR1C1, PLAG1, S100A11, BAZ2B, PNISR, EFEMP2, B3GALT6, CDKN3, PCDH10, POU3F1, NES, GINS2, UNC5B, NECTIN3, BHLHE22, SPECC1, S100A10, TSPAN3, ADRA2A, LEF1, GDPD2, LAMB2, NXPH4, APC2, TFDP2, HSD17B14, CNTLN, ADM, BNIP3, FAM107A, YBX1, RBBP7, MAP1B, DOP1B, MPPED1, ADAMTS6, DOCK9, DYNC2I2, FSTL1, FEZF2, HMGN3, KIF26A, RPS26, SMAD1, PBX1, HECW1, UBE2S, CENPH, IER5, EMP2, ARPP21, TSPAN6, SATB2, LMO2, PRDX1, PMP2, MORF4L2, ATAD5, TOB2, CIRBP, WASF1, CTTNBP2, HAT1, CNBP, CAMK2B, CKLF, PCSK2, GABRB3, PTCHD1, JMJD1C, CYP26A1, GADD45B, KDELR1, MFAP2, FGFRL1, CNTNAP2, ITPR1, HPCAL1, ENDOD1, CRYGD, PLPP3, SPINT2, NR2F2, NSG2, RFC4, HOMER3, ABHD12, RFC3, CYBA, GABBR2, BTG1, FRMPD3, STXBP6, CDC42EP4, DOK6, RCN1, ARG2, ENKUR, BHLHE41, PNRC1, PAG1, SSPN, ZBTB18, RAB26, CLSPN, TRIL, ARX, UNC5A, DUT, CADPS, HERPUD1, KIF5C, SLF1, PSRC1, ANXA5, GLUD1, FOXO6, LIG1, PLXNA2, CKAP2, RAB3IP, BST2, HLA-B, PCDH19, ROBO2, CHRDL1, LRRC1, DNAJC9, HSPE1, DNMT1, SYT4, IGFBP2, VAT1L, BCAN, SERINC2, FAM162A, SMARCA2, SLC1A2, EGFR, ARL4D, KLHDC8A, SHROOM3, ARL4C, STAG2, CCBE1, ADGRG1, CXXC5, RAB33A, ZFP36, TFAP2C, SFRP2, FBXW7, BRD3, RDX, SMS, NRP2, GRIK2, ATP1B1, PLAAT4, CBFA2T2, SLC4A4, H2AZ1, ABHD6, PAWR, CD81, ARC, HMGB2, PDPN, BEX5, H1-3, REEP5, TCEAL8, PXYLP1, PCBD1, FABP5, ADCYAP1R1, BSG, MLC1, SRRM3, GRAMD2B, NCAM2, TUBA1B, NOL4, CLU, RUNX1T1, PCLAF, MPC1, HSPB1, SMC2, OAF, HIRIP3, IGFBPL1, TRIM24, AHCYL1, IRS2, RBFOX1, HOPX, GNAI2, INSIG2, NTRK3, GLCCI1, PLAGL1, HAP1, NEUROD2, NKAIN4, RND3, TCEAL7, IMPDH2, VSTM2B, BBOX1, PLPP5, SYT13, RASSF2, PGK1, HSP90AB1, EOMES, FOXP1, LDB2, FOS, BTBD17, HSPA5, NPNT, GPI, RPA3, DAAM2, TCF3, OAT, PDLIM5, SLA, EPDR1, RGMA, SLC1A3, SULT4A1, NFIL3, NETO2, DBN1, NBEA, DTNBP1, SSBP4, MID1, SET, PRRX1, SSTR2, GJA1, FLRT2, OGFRL1, FOXP4, KIF22, ZFP36L2, CSRP2, LIMD2, CABP1, CMBL, PTTG1, CXCR4, DMD, RASSF4, PCNA, IGDCC3, RANBP1, FAT3, ID4, PHLDA1, DIPK1C, ST3GAL1, RPL36AL, NPY, ZNF385A, MEIS2, CTSB, GNG11, CACNA2D1, SERPINB6, KIF20B, CDK18, PLP1, SEZ6L, CD99, DNAJB1, TJP1, NAXE, IRF2BPL, HSPH1, TUBB4B, NONO, AMER2, RALGPS1, COMT, S100B, FABP7, TLE1, CELF6, SEPTIN2, H1-4, REST, BAX, SLCO3A1, NR3C1, NRG1, GLI3, ZCCHC18, BAZ1A, AGT, CGREF1, SELENBP1, PFKP, SMPD3, NUSAP1, CAP2, EFNB2, GABARAPL2, EFNA5, INPPL1, CDH7, PEG3, ZNF219, CPNE5, FRMD4B, AKT3, CDH11, BCL11A, CENPK, OPCML, GNG8, TYMS, SLCO5A1, PFKFB3, EPHB6, MT-ND4L, PALMD, PIN1, TMEM132B, CDKN1C, FERMT2, TMEM132A, AASS, TP53I11, SLC38A1, TKTL1, RGS16, BOC, HSPD1, CAVIN1, EPCIP, ANAPC11, UBE2C, HLA-A, SFPQ, EMX1, HEPACAM, YWHAG, CDON, PLEC, EBPL, FEN1, RGS6, CARHSP1, SCRG1, ATP2B2, SOX3, MIS18A, KCTD12, H2AX, DLL1, KHDRBS3, KAZN, MMP28, MDFI, TBL1X, HSPA1A, ANKRD33B, COX7B, GPC2, SALL3, MOXD1, SMC4, STMN2, MT-ATP8, CREB5, MAD2L1, TCIM, RPRML, ACADVL, EPB41L3, CYFIP1, NDRG1, IGFBP7, ELAVL4, MYBL2, ITM2C, DACH1, SERPINE2, MYT1, FKBP10, GNG12, MOB3B, MYO6, MSRA, PRDX4, COL4A5, LAMP2, TAC3, INPP1, A2M, ZFP36L1, MCM4, CLMP, ATAD2, SEMA6B, FIBIN, WASF2, ARNT2, NHLH1, EVA1C, NRXN1, NFE2L2, STMN4, ACTR3B, MAGEH1, AFF3, SEL1L3, MFNG, ELMOD1, BHLHE40, CITED2, PRCP, PSAP, MPST, MTHFD2, RBP1, GOLGA8A, APOE, GPX3, PDGFRA, MYCN, CTSC, MT-ND1, AEN, LRRC3B, NAV2, NRN1, HLA-E, S100A13, HMGA2, TMEM178A, JPH4, INSM1, OCIAD2, GABRA5, RFTN2, HNRNPM, NNAT, GRIA1, VSTM2L, HMGN2, RANBP3L, UBA1, DLG2, MT-CO1, BAALC, HEPN1, RFXANK, SRSF5, PTPRO, BEX2, BCL7C, SPTBN1, LY6H, PCGF5, CDK6, LZTS1, ZBTB20, ATP6V0E2, LHX2, FGFBP3, ASIC1, CENPF, SCN3A, MAP3K5, STOX1, PKIA, WDR76, NUP93, ITGB1BP1, MEF2C, GLIPR2, SPOCK1, RBFOX3, PFN2, ZMAT3, KCNN3, HES6, HILPDA, FAM3C, ACSL4, CKS1B, PDE4DIP, ANOS1, CRB2, RPRM, NFASC, DLX5, N4BP2L1, CAMKK2, NQO1, TLE3, DENND2B, ITGB3BP, TIMP3, PGAP1, GLUL, TMEM158, TRMT9B, LMO4, NAV1, ADD3, QTMAN, SYNM, PAX6, GPRC5B, MDK, RORB, BEX3, TNIK, CRYAB, SP9, ANXA1, CCSAP, FLRT3, DHRS3, EFS, SLC44A5, BCL6, NPTX1, BIRC5, DPP6, TACC1, CCNG1, TRIM47, ENO1, SEZ6L2, PEG10, GPC3, FYN, AKR1C3, C1QTNF4, PPIC, CA2, SAT1, CRHR2, CADM2, DAG1, DTYMK, TMEM106C, KLHL35, IL17D, SYT1, JUN, PTTG1IP, ZNF608, MAN1C1, DOCK7, HLA-C, PRDX6, COL4A6, MPPED2, FADS2, CD47, CAMK4, SLC17A7, SNTA1, SLC16A3, OSGIN2, EZR, LRRC7, APOO, CECR2, PXMP2, NAA38, LIPG, RFC2, ZIC2, MMP14, TNNI3, NEGR1, PRPS1, MCM3, RAP1GAP, SNTG1, MT3, SYBU, ARHGEF10L, EPHA4, TANK, CDCA4, GABRA2, MAGED2, C1QTNF1, HSP90AA1, TTYH2, H4C3, DOC2B, PLCD3, CDK1, NEFM, KIF5A, SOX11, AP1S2, CCDC112, FXYD1, ID3, SCARA3, ARAP2, NEUROD6, BARD1, TRPM3, PPP1R1A, GADD45G, CHD7, SCRT2, GSX2, UBE2T, RPE65, LRP1, PMP22, DST, HEY1, DMTN, NMB, GLRB, RHOQ, ITGA6, PBXIP1, GMNN, SYNE2, GAD2, MYT1L, ADAMTS3, UCP2, SYNDIG1, SLC2A3, TMSB15A, CALU, GPC4, CHD3, ARK2C, CNRIP1, CD9, TIMP1, NCAPD3, CCDC28B, ATP1A2, ACO2, RPL27A, AR, SPARC, OLFM2, GADD45A, SHF, B3GAT2, SHB, GAREM1, THSD7A, GPM6B, GNG2, SLC2A1, SRM, SRRM4, CHCHD10, RPL4, GAP43, ORC6, ABRACL, COL9A3, PBK, MYO10, ST18, AKAP9, PHC2, SNCAIP, ITGA7, RND2, PHIP, SH3BP5, DRAXIN, PDLIM3, GLRX, NFIB, APP, DERA, DCX, HMGCS1, TCF4, TIPARP, GSN, FBXO5, APEX1, B3GAT1, ITSN1, RAP1B, PCDH9, AAMDC, MT2A, RCOR2, SVIL, CBR1, GLIS3, MTCL3, LAMA4, RETREG1, STT3B, OTX1, RHOB, NEUROG2, RAMP1, CELF4, PIK3R3, LAMP5, HPCA, EMX2, OAZ2, NKAIN3, NAV3, SRGAP1, NEFL, RASGRP1, TPX2, MIF, AKAP7, RASD1, ERBIN, PCBP4, CENPU, CHD5, TOP2A, CORO2B, PRUNE2, DLL3, SLCO1C1, PNN, SMC3, ANP32E, RPS4X, CAMKV, CD59, TPPP3, IFITM3, CNN3, SEMA3C, ATP8A2, DISP3, CCDC171, RCAN1, TRIM28, TMEM123, TGFB2, CTNNA2, SORL1, SEC11C, EPS8, PPP1R1C, RPS6KL1, SFRP1, CDO1, NTRK2, GULP1, SPRY1, EGR1, WLS, SINHCAF, VEPH1, DOK5, NKAIN2, CACNG8, IFI44L, SUB1, PPP2R5A, KCNIP4, TMSB10, TMEM47, RFC5, ANXA6, PEX5L, RSPO3, IFI6, LGALS1, FZD2, EFHD1, IGSF3, GAS2L1, MT-CO3, GPR27, CAMK2G, RUNDC3A, VCAM1, RIDA, NPC2, RBPJ, KDM5B, LGALS3BP, PAK5, IGF2BP2, NCKAP5, CFAP298, PDCD4, DLX1, SMARCA4, TMSB4X, CHRM3, HACD2, DAB1, IGFBP5, CRYL1, H2AC20, PLXNB1, NUCKS1, RAB13, ERC1, CCND1, CPVL, C1S, VEGFA, ELAVL2, TJP2, CHEK1, NELL2, B2M, SAXO6, DPYSL2, PSMB9, MKI67, DCC, PHYHIP, LRRTM3, SRCIN1, NAPEPLD, TSPAN18, POLR2L, ID1, CRABP1, C11orf96, SESN3, PPDPF, RPL10A, NUDT1, H1-0, PSMC3IP, ZFYVE21, AFDN, UROD, RFTN1, GRIA3, RRM1, RPS20, NHERF1, DHFR, ADCY1, RIPK2, PRC1, ABCA1, CHORDC1, RAD51AP1, BRINP1, SSX2IP, ABR, VCL, DDB2, XKR4, NEUROD1, RBMX, GAS1, PCDH17, SOX6, MCM7, EEF1A2, NHSL1, CENPW, NFIA, ACYP2, PLAT, ITGA3, CRIP2, PPA1, MCUR1, P4HA1, SBK1, ETV1, ACSBG1, HMGB1, RAB9A, LTBP4, ID2, EIF4A1, NREP, LIMCH1, CD44, DMRTA2, PPM1K, TRIB2, METRN, NDRG2, ALDH7A1, RGCC, TPM4, H1-2, NFIC, OLFM1, MEST, SEC61G, ARLN, DCLK1, RGMB, MTARC2, GPC1, STON2, ARID5B

Column: 41467_2025_61184_MOESM11_ESM.xlsx-codebook_0_Dup15qV2_VA00215_1-name
Genes (274): IL1RAPL2, SST, RFPL2, B3GAT1, NIPA2, TSHZ3, MYT1L, NTNG1, OTOGL, SLC2A13, TSHZ2, DPP10, CCN2, AHI1, PROX1, UBR1, YWHAG, PACS1, MICAL3, HTR2C, PIK3CA, HDAC4, SHTN1, TRIO, KLHL24, DLG1, CACNB4, PVALB, NRXN1, ITGAM, DYRK1A, MEIS2, TBCK, EXTL1, RAC1, RHEB, RIMS1, NRXN3, TBL1XR1, ZYX, C2CD5, CDK19, SMARCA2, SEMA3A, MPPE1, WWC1, ZNF711, WDR26, CHD2, NR4A2, PHTF1, RABGAP1L, PRDM16, NF1, KIF5C, SLC25A36, SLC1A3, RAPGEF2, MYO1D, CERS5, FOXO3, TRIM33, DLG4, NCAM1, CACNA2D3, TAOK1, ZMYND8, TAC1, RSU1, SATB2, BAZ2B, ZFP36L2, PTPRC, PTPN4, BMP3, PCDH11Y, ITGA4, SIMC1, SACS, NLGN1, TRAPPC6B, UBXN2A, CPNE4, NPAS2, LAMP5, FEZF2, HCN1, ZNF292, GJA1, TNIK, DYNC1H1, NRG1, SON, CACNA1C, EYA4, POGZ, RGS12, SYT12, CHD1, DISC1, CHD7, SPON1, ETNPPL, FOXP2, SPRED2, SOX6, KAT6A, CCDC91, DPYSL2, CAMK2N1, GRIN2A, CLSTN2, EZR, PTEN, ITFG1, CACNA1E, CNTNAP2, NRSN1, KIAA0930, SND1, AGPAT5, SKI, SYNGAP1, DRD3, SLC6A1, ETFDH, PTPN2, DNMT3A, SLC8A3, SOX5, NAA15, RNMT, CHML, SPATA7, PDZRN4, WAC, CUX2, POU6F2, KREMEN1, PHF3, GABRB2, TTN, TLE4, CAMK2A, DLC1, NRXN2, SLC18A2, ATAD2, ABHD6, HNRNPU, PDE10A, HIVEP2, KHDRBS2, GALNT14, GRM8, BCL11B, PUS7L, C3, SETD5, HTR2B, HS6ST3, CDH13, RORA, SYNE1, ATP1A1, CYFIP1, ZMIZ1, ADAM11, POU3F1, WDFY3, SLC1A2, GABBR2, MAGI3, DTNBP1, TCF4, TBR1, ADGRL2, RELN, FBXO11, HERC2, ZNF462, NKTR, ADRA1A, PCCA, KIF16B, AUTS2, DDX17, SESN1, PHF21A, NETO1, SYT1, GPR158, ANKRD17, WASF1, MSRA, GIGYF2, CADPS, RASSF8, RAD21, ELP2, HACL1, NR3C2, MED12L, PLP1, ELAVL3, MRPL33, YME1L1, ZBTB20, PRKD1, SHANK2, NLN, RORB, PPP3CA, ARID1B, FOXP1, SLC35A1, UBE3A, GABRA1, COL4A1, ADGRG1, FAP, CTNNB1, SOS2, ASXL3, CDH2, SV2C, CYBA, UNC5D, TOX, ANKRD11, TCIM, CADM2, RPE, CHD3, GRIA4, PCED1B, CACNA1A, MAP1A, AQP4, GABRQ, ZNF98, TANC2, GALNT2, GABRB3, KCNB1, ABI1, RIC3, KMT2E, KAT6B, KCNN2, NCOA1, SCN1A, VIP, SETBP1, KCNQ3, CLIP2, KMO, PCM1, RIMS2, NOVA2, ALK, ZNF709, GRIN3A, BCAN, BCL11A, TTC3, MBOAT7, NR2F1, RFX3, ZNF641, MED13L, NXPH2, TET3, ZBTB40

Column: 41467_2025_61184_MOESM12_ESM.xlsx-PFC_specific_DGEs-gene
Genes (219): ABCA5, CAMSAP2, ZC3H14, KIF13A, CYB5R4, PCM1, DPYD, SLC13A3, SLC1A2, AFAP1L1, ZNF544, DDX17, RANBP3, DYNLT2B, MAPT, ABI1, SIMC1, PARG, NLN, KLHDC10, SH3PXD2B, RGS17, POLA2, TENM2, DOCK3, KREMEN1, VSIG10, SLC2A13, C2CD5, MGAT1, RIC3, ZNF587, MGA, PIK3CB, ATF7, AP3S1, SDCCAG8, AGAP1, CILK1, AGTPBP1, SND1, TTC7B, YAP1, RNPC3, TAOK3, SMG6, CDH2, EML6, TRPS1, ADCY8, MAPKBP1, PAWR, ROCK2, COL4A1, SH3KBP1, SLC4A10, TRNAU1AP, LDLRAD4, MYT1L, KIAA0930, MRPL19, DLG1, SPECC1, AFG2B, TTF2, PPID, UBAP2, CAMK2N1, ERBIN, PLPPR1, NRSN1, SYT14, MYO1D, ZNF711, SSH1, MFAP3L, SMYD3, TEX22, PRKG1, CACNA1E, PDPR, CHML, UBXN2A, ATXN1, NSD3, NPAS2, SPTBN4, CERS5, FLNB, CDR2, MCTP1, SIK3, CDH4, SHOC1, CSRP1, INPP5A, CBFA2T2, GABRA1, NPTX1, ITFG1, CCDC93, TUB, DENND1A, RBPJ, ZBTB25, CDK5RAP2, UNC5C, USP1, TBC1D19, SUGT1, AUTS2, SPATA13, EPHA3, ZC3H4, AK9, DSCAM, BTBD1, KCNH1, CAMK1D, SANBR, TRIM33, MSRA, SLC35A1, RFPL2, MCPH1, AP3B2, CACHD1, ROBO2, STARD13, KHDRBS2, ETFDH, SYNDIG1, ZNRF3, TRRAP, TRMT11, MT-CO1, UBAP1, MORC3, DTNBP1, TLE4, SCAMP1, DLC1, SNAPC3, MAVS, ZNF709, ZBTB40, EZH1, LARGE1, PWWP2A, MICAL3, SLC35G2, SCARB2, ACADM, TMEM33, CSNK2A1, WDR75, RAP2A, CA2, TRMT9B, CFAP299, ZNF875, CACNA1C, PCDH11Y, FZD3, SNX4, CCDC91, ZDHHC18, RERE, GARIN1A, CDK12, SH3PXD2A, HACL1, DCAF5, NSD2, DPP9, ALDH7A1, TMT1A, ZNF91, DOCK9, TENT5A, ANKRD11, FAM193A, CLIP2, WDR44, SPECC1L, RBMS1, HMGB1, MLXIP, ACER3, TTC28, RAD9A, RNF130, NAP1L1, MACROD2, AGPAT5, ZBTB35, RPE, UBA1, ZFYVE28, MTUS2, SLC25A36, FNDC3A, TTC21B, NETO1, PIK3CA, BCAR3, ZBED4, KCTD7, TATDN1, SUFU, ARHGAP35, YME1L1, CBFA2T3, CWF19L2, CRELD1, SIDT1, SHTN1, CACYBP, CBL

Column: 41467_2025_61184_MOESM12_ESM.xlsx-ACC_specific_DGEs-gene
Genes (94): FHOD3, GATAD2B, CPNE4, SESN1, DYNC2H1, SPON1, ERCC6L2, EZR, GRIA4, PUS7L, WNK1, SYT1, SGCE, NRG3, LSM14A, GRM3, BCHE, CADM2, RPS6KB1, CYBA, DHX36, GLUD1, PHC3, GJA1, FAP, CA8, AGFG1, KCNN2, CDC42, ZNF462, RSU1, TOMM70, KIF16B, PTBP3, ADCYAP1R1, KLF13, UBL3, ABHD6, BBX, ETNPPL, B3GAT1, TANC2, LRFN5, LEF1, DPP10, NR3C2, TTC3, CEP170, CASK, SPATA7, MRPS5, PCED1B, DICER1, RPL14, TMEM120B, PHTF1, STK39, NKTR, CDH2, DDAH1, PIK3C2A, POM121, ACSL3, KLHL24, FOXO3, RNMT, BTF3L4, CAB39, CADPS, GPR158, PLCE1, DGKH, BCAN, CMTM8, CLSTN2, PIK3CA, RPL30, ADGRG1, ZBTB20, CA10, RAPGEF2, NCAM1, UNC5D, CD164, CLINT1, RABGAP1L, DLG1, CLDN5, RUNDC3B, ZNF483, PRDM16, SACS, FMN1, MGAT4C

Column: 41467_2025_61184_MOESM12_ESM.xlsx-TC_specific_DGEs-gene
Genes (101): NSD1, CACNB2, SIL1, NDFIP2, KDM3B, ZEB1, MAN2A1, PRRC2C, KIDINS220, KCNH1, CTNNA1, EFR3A, IDS, DZIP3, TGFBR2, ATP8A2, FLRT2, MRPS28, CWF19L2, MTUS2, VMP1, TBC1D22A, EXOC6B, ANO10, STRADA, RBFOX2, SOCS6, ANKRD36, RHOC, MECOM, HSP90AB1, RNF170, TTC9, PDE5A, MPZL1, NLGN1, TBC1D9B, PLEKHB2, RPL18A, NUMA1, SNTB1, SPRED1, FMNL2, KCNJ3, SDCCAG8, BCAS3, SGMS1, NEDD4L, ZNF644, TNIK, STMN2, MCC, MSRB3, NCKAP1, RHOQ, PFDN2, PSD3, SHISA9, NSMCE2, SRSF4, RPS13, ST8SIA5, FOXN3, INVS, CSF1R, RNF13, STAG1, KMT5B, RASAL2, LHFPL6, CREBL2, TPT1, CSNK1A1, RAD21, USP31, DNAAF9, ARFGEF2, IMMP2L, OSBPL8, TOX, C2CD2, PSIP1, TRAPPC9, ADGRL2, DDX24, ATG2B, RBMS1, ROCK1, DNAH7, FUT8, APPL1, ARMC1, USP46, EXOC4, MAP2K1, CUX1, ZNF483, EFCAB14, ZNF618, TAF1D, MMD

Column: 41467_2025_61184_MOESM17_ESM.xlsx-Fig_2e-Unnamed_1
Genes (5): EXOSC2, EXOSC6, EXOSC8, EXOSC10, EXOSC9

Column: 41467_2025_61184_MOESM17_ESM.xlsx-Fig_3c-Spatial_transcriptomics_pseudobulk
Genes (240): SLC35A1, KIAA0930, GABRQ, SLC6A1, CUX2, BCL11B, MYT1L, PCCA, PHF21A, ALK, GALNT2, ZMIZ1, NR3C2, SEMA3A, MED12L, RASSF8, ZNF709, DLG4, PACS1, FOXP1, SPRED2, WWC1, POU6F2, GJA1, UBR1, ZNF462, ITGA4, DPP10, NCOA1, SOX6, RIMS1, RORA, HTR2C, FBXO11, PIK3CA, ELAVL3, SYT12, PPP3CA, SACS, NRXN3, KAT6A, SND1, DLC1, TBCK, SPATA7, SST, GABRA1, NETO1, SON, GPR158, SYNGAP1, COL4A1, TCIM, NOVA2, CDH13, SMARCA2, PUS7L, HACL1, NIPA2, CLIP2, ZMYND8, CAMK2A, RIMS2, HNRNPU, TET3, ABI1, ZNF641, MICAL3, LAMP5, ATP1A1, PROX1, NLGN1, EXTL1, RFX3, DNMT3A, IL1RAPL2, SATB2, GRIN3A, KCNB1, POGZ, ELP2, RAPGEF2, EZR, CACNA2D3, SLC2A13, CACNB4, PTPN4, KHDRBS2, HIVEP2, RNMT, CACNA1C, ASXL3, TCF4, CDH2, CHD3, TANC2, ETFDH, CERS5, RPE, NAA15, ARID1B, NKTR, SETD5, HCN1, BCAN, ZYX, PCM1, RSU1, TOX, EYA4, B3GAT1, MRPL33, PDE10A, DISC1, SIMC1, SLC18A2, PHF3, FOXO3, CAMK2N1, UNC5D, PCED1B, NRSN1, CHML, CHD1, ADAM11, ADRA1A, CCDC91, DTNBP1, DPYSL2, GABRB3, WASF1, SYT1, SHTN1, ZNF98, SKI, SHANK2, GIGYF2, ITFG1, C3, CHD2, KIF16B, AHI1, RORB, NCAM1, C2CD5, NR4A2, BAZ2B, NF1, TBR1, ATAD2, MBOAT7, SYNE1, POU3F1, SV2C, TTC3, CPNE4, DYRK1A, KCNQ3, HDAC4, TTN, PCDH11Y, SETBP1, PHTF1, CLSTN2, FAP, AGPAT5, NR2F1, TRAPPC6B, RFPL2, TSHZ2, ADGRL2, PLP1, SPON1, UBXN2A, MAGI3, KMT2E, PTPN2, ZBTB40, KCNN2, CACNA1E, PVALB, SOX5, SOS2, CCN2, CACNA1A, SLC1A3, FEZF2, DLG1, ANKRD17, ANKRD11, DDX17, RGS12, TBL1XR1, GABBR2, ABHD6, RAD21, KIF5C, TRIO, BCL11A, NPAS2, GABRB2, CTNNB1, ETNPPL, MEIS2, PTEN, CYFIP1, SESN1, UBE3A, CDK19, NLN, KREMEN1, CHD7, AQP4, DYNC1H1, TAOK1, YME1L1, RAC1, ITGAM, CADPS, WDFY3, NRXN2, YWHAG, GALNT14, SLC25A36, WAC, RABGAP1L, SLC1A2, SLC8A3, RIC3, TAC1, MYO1D, TSHZ3, NRXN1, GRIN2A, ZFP36L2, GRIA4, KAT6B, CNTNAP2, KLHL24, MPPE1

Column: 41467_2025_61184_MOESM17_ESM.xlsx-Fig_3c-Unnamed_9
Genes (238): SMARCA2, CLIP2, EYA4, ADGRL2, ZNF641, NRXN2, CHD1, RPE, HACL1, SOX5, CUX2, UNC5D, AQP4, ZNF98, GALNT2, NLGN1, ZNF709, SOX6, RSU1, WDR26, B3GAT1, RAD21, PHF3, SV2C, NR2F1, NLN, TOX, DTNBP1, HTR2C, PVALB, PDE10A, HIVEP2, NRXN1, CDH2, CDK19, CCN2, UBE3A, ARID1B, SKI, TSHZ3, PHTF1, UBXN2A, TRIO, POU3F1, RAC1, KMT2E, BAZ2B, DISC1, ABI1, FOXP1, ATP1A1, SATB2, CNTNAP2, CDH13, CYFIP1, PUS7L, ETNPPL, KIF5C, WASF1, PRKD1, C3, SIMC1, ZYX, POGZ, GRM8, FAP, SCN1A, DDX17, BCAN, MYT1L, DLC1, PCDH11Y, ZFP36L2, NETO1, MSRA, RASSF8, SPON1, RGS12, TAC1, CTNNB1, COL4A1, NPAS2, MEIS2, RAPGEF2, TANC2, HNRNPU, SON, SHANK2, HCN1, SYNE1, ATAD2, ZBTB40, RFPL2, PACS1, AHI1, AGPAT5, CHD7, WWC1, ZNF462, EXTL1, TET3, SESN1, PRDM16, FEZF2, RIC3, ITGAM, ADRA1A, YME1L1, HDAC4, SLC1A3, CAMK2N1, HS6ST3, SLC1A2, MAGI3, SPRED2, MED13L, CHML, TCF4, SLC8A3, SYNGAP1, NKTR, FOXO3, DNMT3A, CLSTN2, DYNC1H1, KHDRBS2, SLC25A36, SPATA7, NR3C2, RHEB, CERS5, KAT6B, KCNN2, PCED1B, TTN, TTC3, GRIN3A, GABRB3, KLHL24, CACNA1A, DLG1, TRAPPC6B, LAMP5, SYT12, CAMK2A, TAOK1, ALK, ITGA4, CHD2, RORA, SND1, PROX1, KAT6A, GJA1, CCDC91, GRIN2A, KIF16B, DYRK1A, RIMS2, DLG4, NR4A2, MRPL33, CYBA, GABRB2, PIK3CA, PTPN2, GIGYF2, TCIM, ANKRD11, RIMS1, GRIA4, MYO1D, ADAM11, BCL11B, PCM1, TBR1, SEMA3A, CACNB4, MPPE1, NCAM1, SLC2A13, WDFY3, CPNE4, RFX3, BCL11A, CADPS, GALNT14, TSHZ2, SLC6A1, PLP1, TBL1XR1, FBXO11, GABRQ, UBR1, GPR158, GABBR2, ELP2, ADGRG1, NCOA1, ANKRD17, PCCA, MICAL3, IL1RAPL2, NAA15, PPP3CA, BMP3, POU6F2, MAP1A, SYT1, SOS2, ASXL3, WAC, ZBTB20, SLC18A2, NIPA2, ITFG1, EZR, ZMYND8, KIAA0930, FOXP2, PTPN4, SST, NRXN3, SACS, NRSN1, SHTN1, NOVA2, MED12L, CHD3, GABRA1, SETD5, CACNA1C, ABHD6, CACNA2D3, MBOAT7, RABGAP1L, PHF21A, ETFDH

Column: 41467_2025_61184_MOESM17_ESM.xlsx-Fig_3c-Unnamed_17
Genes (239): EYA4, CDK19, CACNA1E, CHD1, RIC3, SMARCA2, PRKD1, CYFIP1, ANKRD11, DLG4, SPON1, EZR, CCN2, GABRQ, ANKRD17, PTEN, GPR158, PROX1, SYT12, ZMIZ1, RIMS1, NRXN1, CACNB4, PPP3CA, PLP1, RIMS2, B3GAT1, PVALB, ETFDH, SST, DYRK1A, RPE, DPP10, SON, SIMC1, GRM8, LAMP5, ARID1B, SATB2, NRXN2, TAOK1, ADAM11, MBOAT7, GALNT14, CLIP2, GABRA1, HERC2, MYT1L, FOXP1, SV2C, RAPGEF2, ADGRL2, UBXN2A, TRAPPC6B, ADGRG1, PDE10A, ASXL3, MAGI3, CHD7, RABGAP1L, AGPAT5, DTNBP1, RORB, ZNF641, PRDM16, CLSTN2, NKTR, GRIN2A, BCAN, KIF16B, ZBTB40, NETO1, ZYX, AQP4, UBE3A, UNC5D, ATAD2, RAC1, ELAVL3, HACL1, CCDC91, CACNA2D3, SACS, RASSF8, ETNPPL, POU6F2, TOX, KCNB1, GRIA4, MED12L, TTC3, BAZ2B, SCN1A, CNTNAP2, SHTN1, GABBR2, ABI1, HTR2C, RGS12, HNRNPU, AHI1, NRSN1, TBL1XR1, HCN1, YWHAG, SLC1A3, COL4A1, PCCA, PCDH11Y, GRIN3A, ITGA4, NCAM1, DDX17, RAD21, DPYSL2, ITGAM, WASF1, RSU1, KIAA0930, HS6ST3, MYO1D, WDR26, PUS7L, SLC1A2, RFPL2, EXTL1, ZNF98, PHF21A, HIVEP2, RHEB, NRG1, KLHL24, MSRA, SLC6A1, BCL11A, TET3, CAMK2N1, C3, RORA, ELP2, CYBA, NPAS2, MPPE1, NAA15, PCM1, NIPA2, TANC2, PACS1, CAMK2A, DYNC1H1, ZFP36L2, DLG1, RFX3, NLGN1, SPRED2, ADRA1A, FAP, AUTS2, NF1, SOX5, KCNQ3, HDAC4, WWC1, CACNA1C, PTPN4, NR4A2, NCOA1, GABRB2, SLC25A36, TRIO, FOXO3, TSHZ2, POU3F1, SEMA3A, SLC8A3, DLC1, CPNE4, ZNF709, CHD3, POGZ, KCNN2, PIK3CA, YME1L1, MEIS2, PHTF1, FBXO11, BCL11B, SKI, TBR1, TBCK, GABRB3, SYNE1, ITFG1, PHF3, CUX2, SYT1, CTNNB1, SOS2, CHML, GJA1, CERS5, NRXN3, SHANK2, ALK, SLC2A13, NR3C2, TSHZ3, KHDRBS2, C2CD5, KAT6B, RNMT, SETBP1, CHD2, WDFY3, PCED1B, IL1RAPL2, ZNF462, NOVA2, CACNA1A, KMT2E, TLE4, SYNGAP1, KREMEN1, ATP1A1, MAP1A, KIF5C, NLN, ZMYND8, TCF4, SPATA7, TCIM, WAC, DNMT3A, SETD5, TNIK, MICAL3, UBR1, CDH2, SOX6
